Paper: PMC4452715
Gene lists read by software from the paper's tables and supplementary files (Rummagene). Names were converted to human gene symbols, whatever the organism studied; row order is not kept.

Column: pone.0128796.s002.doc-0-Gene
Caption: ng cDNA template per reaction. The primer sequences used for qRT-PCR are shown in **S1 Table**  Primer sequences, forward (F) and reverse (R) used in the qRT-PCR experiments.(DOC)  Click here for additional data file
Genes (8): BCL2, BCL2A1, BIRC7, MCL1, MITF, MLANA, RPS17, TYR
